Gene lists read by software from the paper's tables and supplementary files (Rummagene). Names were converted to human gene symbols, whatever the organism studied; row order is not kept.

Genes (2110): PTK2B, CPNE6, RALGAPA2, YWHAZ, SYAP1, HBB, WWP1, SELENOF, NSF, RBM10, SKAP2, MGLL, VIPAS39, GYPA, S100A4, HNRNPC, MFGE8, SRRM1, CCNY, CHD2, GP1BB, NCOR1, PFKFB2, TMPO, NDRG2, PPP1R9B, ATRX, GFPT1, PRP4K, WASL, APOA2, RALGPS2, MVB12A, RAB3IP, CTDSP1, EPS15, RASAL3, ASPDH, GSR, ZNF687, UPK3A, APOBR, DAP, FOXP4, DBN1, CARHSP1, STK10, RGS14, SAXO6, RANBP1, ENTREP1, EIF5B, QSOX1, EIF4H, MAP4K3, FBXW9, CP, PEA15, BPGM, PELI1, DSP, SCPEP1, RBM17, ARHGEF18, CYYR1, CAP1, XRN2, WDR26, LMNB2, CYBB, SHC1, ATXN1, DCAF10, FERMT3, CBL, TNS1, PGM1, HDAC1, VRK1, RENBP, ITIH2, HTT, PPM1H, PGRMC1, CTDP1, CRB3, KMT2B, HSPH1, TPR, METTL3, PRKG2, FCHO2, CNNM3, IL32, FOXA1, ARHGAP17, AMPD3, CAT, CPD, FSTL3, MICAL3, ARFGAP3, PACSIN2, VPS4A, PKD2, DST, HNRNPA1, SMG7, RFX1, RB1CC1, SLC4A1AP, CNN3, MYO1G, HYCC2, SLC5A12, PHF2, KRT6A, MASP2, BCL9L, ITPKB, PDLIM1, PITPNM1, PRKAR2B, CAMK2D, ANKIB1, HID1, TMEM51, PIP4P1, CKMT1A, RIPK1, HACE1, NUP50, ARHGAP45, ASPSCR1, ST6GAL1, USP7, KCNK13, APEH, CPE, RABL6, VPS37B, BNIP2, PSMA3, PIN1, SUGP1, MIB2, H4C1, SEMG1, PPIP5K2, MPLKIP, SPP1, NCOA5, SLTM, CHAMP1, FAM120A, ATP6V1G3, FKBP5, APC, CTNNB1, CASP3, NQO1, SRRM2, CMC2, ARHGEF12, SH2D3C, RIF1, MTUS1, TSC1, RBM12B, SSH1, CHRDL1, RERE, NDEL1, VPS13C, RPH3A, SCRIB, MACC1, SYT7, TWF1, CAVIN2, MASP1, GIPC2, MMP15, SLC6A14, CCNK, ETF1, CDKN2AIP, MANF, HBD, KRT8, CDS1, GRIPAP1, MAX, S100A14, SERHL2, GNL1, SMPD3, DDI2, SASH1, ZYX, ZC3HC1, TRAF4, IL17RA, AKTIP, TBC1D9B, C5AR1, PCNX4, TMEM40, CRTC2, USP8, UBXN2B, RAB3GAP1, S100A9, PDZD8, MUC13, SACK1H, PLCD3, AP3D1, UBA1, SLC13A3, ITIH4, HSPA4L, AMPD2, WDR44, SYTL3, LASP1, RILPL2, TRRAP, NHSL2, UBL7, CDC42EP1, TRAPPC10, ALDOA, SLC2A13, HSPBP1, PA2G4, CEP170B, DDX21, SACK1B, FAT1, CYSRT1, SCARF1, MCTP2, AP1M1, HNRNPH2, ZDHHC1, SERPIND1, CAPN7, DNAJC5, LGALS3BP, MYH10, CBFB, PIGR, SUMO1, A2M, DSG2, TRPM7, DTX4, STK38, PRPF3, CDHR5, MYCBP2, NCBP1, SOWAHC, NDUFA1, PDCD4, KTN1, HDGFL2, ATF7IP, GPI, PSMA5, PABPC1, HSPG2, LCP2, NHSL1, SP100, TOMM34, PRG4, RFX5, SF3A3, FBXO4, MVP, SEPHS2, PSD4, SEC22B, ARID1A, CCNYL1, ZNRF2, SPNS2, PAK2, TDRD7, CXCR2, NADK, HNRNPM, ST13, SORD, GALNT11, VCL, ANKS1A, SLC6A19, SLC4A1, GSTP1, CTNNA1, CTSD, PAXX, CLIC1, APOA1, VPS9D1, BLVRA, KCNJ1, OSBPL1A, ABL1, PPFIA1, AQP2, BOC, PLEC, RCC1, TBC1D24, UCK1, THOC5, EIF4B, PRKD2, SPTY2D1, TALDO1, SDF4, IGFBP4, RAB17, ANXA6, DIDO1, DAPK2, MSLN, TTR, LILRB2, KCTD3, FCAR, NECTIN2, PRKAA2, SRSF7, CNBP, EVA1A, OXR1, ECM1, RETREG3, RRAGC, ARAP1, SLC9A3, CANX, ANK1, TJP1, SBF1, PACSIN3, DCTN2, TBC1D10A, CYS1, NPM1, DOCK10, UCHL3, PSKH1, SFPQ, SLAIN2, KLC3, NCK1, MYOF, MINK1, MACF1, PTPRO, TMX1, BHMT, NUCB1, NONO, TSC22D2, SPTBN1, DOK1, MYO1A, CIC, MICALL2, ASAP2, DIS3L2, EPRS1, FNBP1, LAMTOR1, ATP11B, CRYBG1, NECTIN1, C1R, FES, PKD1, DNAJC9, IGFBP7, ARPC5L, ASRGL1, MTMR10, STXBP6, GPN1, NCAPG, BAD, MLPH, SMO, AHNAK2, UNC5CL, EPS8L2, MISP3, OGT, SNX17, ZC3H14, ASMTL, APOD, IGFBP2, ABCB11, CEP170, PLEKHA6, ALDOB, SUN2, CST3, METTL26, USP5, GPCPD1, DOCK8, RBM14, TRIM29, KBTBD11, CAPZB, AIF1, ARHGAP30, PLEKHG3, MAPT, GPM6A, HNRNPD, FURIN, CALR, PDE8B, STMN1, CRCT1, PTPRC, STX7, IQGAP2, GAPDH, SCAMP4, PDE8A, SUGT1, KLHL22, F11R, ABI1, NUMB, SNTB2, PALM, LRBA, LMNB1, PCF11, TBC1D22A, RPSA, CASC3, ARHGAP4, SUDS3, TCP1, SLC16A4, OTUD7B, SERPINA6, TTC7A, ARHGDIB, AMBP, DKC1, SULT2B1, TMEM139, STK17B, SLC11A2, RAB10, CDH2, IFT43, TTC1, MAPKAPK2, KLHDC7A, DPEP1, LMBRD1, CETN2, KLK10, EVI2B, UBXN7, LARP6, IFI16, CGNL1, PDZK1IP1, TLR3, KCP, PLEKHN1, S100A8, CLUL1, CCS, TMEM230, GSS, TCEA1, SAMD4B, GRB7, SLC36A2, RHOG, AKAP13, MAP4, SERPINA7, TRIM47, TUBA1B, NMNAT1, HP, SNRNP200, RRAS2, STAT1, OSBPL11, STK24, NF2, NAGK, LPP, CBX3, GNB2, CLDN23, KIF5B, SH3KBP1, TUSC2, EPS15L1, TMF1, VWA5A, PI4KA, HERC6, VAPB, SIAE, CEACAM1, BMP6, MARK2, NCBP2, CERS3, PPP4R2, RAD23A, SF3B1, ERO1A, ANO6, FBXL20, ADCY3, EPS8L1, TKT, ARFIP1, CHP1, MPZL1, LNPK, SLC1A1, SEC31A, PHACTR2, SLC47A1, RIPOR2, ZNF787, SSH3, CKB, BNIPL, HNRNPA3, ZBP1, CAD, MUC20, VPS28, MAP3K8, GAB1, F2, CLDN12, UBAP1, SERPINB3, LTB4R, N4BP1, EEF1D, GLG1, PLEKHA2, TBC1D15, FHIP1B, FCHO1, PTPN22, RNF169, NUP58, MAST4, NEDD9, TANC2, SCAF4, SPARCL1, HAL, PRKCD, VPS26B, RSBN1L, ADGRG2, CAMKK2, ACIN1, FLCN, RBM25, FLG, TYMP, SHANK2, HSP90B1, ITSN2, CRIP2, APOA5, ATP6V0A2, LMNA, TRPC6, PCM1, PPP2CB, PRKCSH, RCAN1, PALM3, NCK2, SSRP1, KIF23, SLC38A10, COPB2, HNRNPK, EIF3G, ULK3, ABL2, TNFSF10, SPRR1B, KIFAP3, ARHGEF2, APBB1IP, PCK2, KNG1, HNRNPL, LCP1, GGACT, OGFR, AFTPH, PPIG, KPRP, SNTB1, LYN, PHLDB2, AOC1, SNAP23, DSTN, CPNE3, STXBP5, TOM1L2, GPRIN2, LSP1, PELI2, FHIT, BAG6, HCFC1, VAT1, IRAK3, TAOK1, FBLN1, DOK3, ZNF316, HMGCS1, AIF1L, APPL1, CCNL1, AGAP2, DYRK2, VIRMA, CLASP1, STK25, ARHGAP6, MAP1S, DTX3L, CLMN, TSG101, PLEKHA1, NKAP, SOS2, PWP1, CPB2, SHKBP1, TMC5, FPR2, NPC1L1, ATP8B1, SPAST, UFD1, CHMP4B, CHD4, NT5C2, MINDY1, CLIC4, MUC21, SAMD1, APOL1, PDLIM2, C1orf162, KIAA1217, AKNA, ARHGAP39, RNF123, SNX1, SLC16A2, NIPBL, DOCK11, BAIAP2L1, GPATCH8, STK26, NAPA, PDCD6IP, FSTL4, BCAS3, KIF13B, PRKCQ, ARFGEF1, HDGF, SLC15A2, YTHDC1, ADAMTSL4, MISP, AKR1A1, AMN, PNPO, FUNDC2, PICALM, RBM33, C2CD5, RBPJ, LATS1, SLC22A12, BIN1, RAB4B, ASAP1, VIL1, PLCB3, EHD1, MICALL1, PTPN13, KRT4, CMBL, PPP1R11, RNF213, TACC2, PNP, ORAI2, PCNP, MATR3, BIN2, DNAJC3, MEP1B, PHRF1, CSRP1, RNF19A, WBP11, PARD3, SLC34A3, LCT, DBNL, OXSR1, TOM1L1, CLIC6, FOLH1, BICDL2, RHCG, RIC8A, PDLIM4, IGF2R, CDYL, WAS, RAB11FIP1, PLCL1, SIK3, MIOX, KALRN, AKR7A2, RFLNB, APOE, KLC2, RAPH1, SRSF2, CLIC5, PLCB2, CPN2, CD63, AKR1C3, DDC, PGRMC2, PLLP, FLNB, LRP2, SLC46A1, SH2D4A, KCTD5, EPB41L1, SLC16A1, MS4A10, ACO1, VEPH1, PTAFR, RPA2, CAPZA1, ZFR, PARP4, TBC1D10B, DDX39B, SLC4A4, KHK, SF1, EPHA7, LBR, HSP90AB1, NELFA, PLEKHO2, SEPTIN9, PGM5, PRKAR1A, PHPT1, FAM107B, MAP3K5, STRADB, AAK1, RPLP2, THRAP3, TNIK, RAB34, HDAC7, FNBP1L, MAPK1, CAMSAP3, ABCB1, TACC3, UBE2J1, SERINC3, PROSER2, EEF1B2, AHNAK, IL1RAP, DENND1A, SLC6A13, MIDEAS, NDRG1, ADAM9, TMC8, MXRA5, CASP7, STAT3, KIF13A, TRAFD1, BCLAF1, FRK, RAPGEF3, PDS5B, LGALSL, MAP3K7, IGFBP3, C2CD2L, ANXA1, KRT5, RALY, MVB12B, SEC24B, DNAJB6, GRAP2, ARHGEF1, FARP1, SPPL2B, RAB11FIP5, GNG12, PROM2, RWDD2B, KRT19, HSPB1, PFKP, DOP1B, PLXNC1, FGG, HNRNPH1, FAM168B, USP9X, SZRD1, PDZK1, HSH2D, OCLN, DCPS, HS1BP3, PSMD1, DCDC2, CUL4A, GPRC5A, PODXL, KIAA1671, KIAA1614, SIPA1, KHSRP, EIF4G3, RAB11B, A1BG, EIPR1, ARHGEF10L, TOP2B, LTBP2, LARP4B, HMGB1, CDKN1B, BCR, SLC17A5, CCDC88B, PKP4, SF3A1, SUSD3, TFPI2, MAPK14, FUBP1, RPS6KA1, IRGQ, RAB5B, PRKAB2, PANK4, CARMIL1, SLC9A1, PHACTR4, CCDC69, MAT2B, LTF, PRKCI, SERPINA5, PGD, ACTB, CSTB, ABCC2, GTF2F1, CDC42BPB, COPS5, SYK, RP2, AP1M2, RABGAP1L, TNXB, RBM12, MYO7B, THUMPD1, BROX, LMOD2, KDM6B, KMT2D, C7, BCAS1, RAI14, VCAN, TRAPPC9, SLC12A6, SMIM24, ATP13A3, BAG3, SLC12A1, EPPK1, MUC17, LIME1, HSPA8, MME, SKIC2, EPN1, BICRAL, ITCH, YES1, PLCH2, ADCY5, A2ML1, G6PD, GATA3, MSN, FAM174C, YBX3, PRRG4, AP2M1, ARHGAP35, APP, MITD1, ZC3HAV1, PPP1CA, ERF, IL6ST, NAPRT, ZC3H13, UACA, WDFY3, MSH6, SRPK1, PRKAR2A, VDAC1, SLC27A2, DIAPH1, MYH14, SGTA, CTNND1, PRKCH, ATP1A1, LARP7, IRF2BPL, DOCK2, CSNK1G2, SLK, SMAD5, PROM1, FLNC, PRKD3, CLTC, PDLIM7, ADAM10, IRF2BP2, RRBP1, MAP3K21, INPP5D, FOSL2, PML, NSFL1C, SPTAN1, TPMT, NOB1, PRKCE, PTK2, CASP10, NUCKS1, RAB31, MYL6, SERBP1, UGDH, CC2D1B, SRF, PRKD1, SCEL, PALS1, NEK1, SELENOP, H1-4, STOM, DSG1, KLC1, SYTL1, PDIA3, LGALS3, PRPS2, PANK2, SLC2A3, PDGFRB, F13A1, BOD1L1, USP6NL, MSL1, ARAF, OPTN, NUMA1, MARVELD3, PPP1R18, APOH, RPIA, RANBP3, ZRANB2, PRKACB, DIP2A, MED9, RAB8A, MED1, RNH1, OSBP, MAP3K2, PABIR1, CYRIB, CYBRD1, RAP1GAP, VCP, SAMSN1, SIGLEC5, SPAG1, HDAC2, TMPRSS2, CFTR, FYB1, F5, CTTNBP2NL, MAN1A1, SLC12A7, ANK3, PDLIM5, EPS8, PXN, KLC4, ACLY, LRRC47, MTMR3, CDK11A, GNG2, HMGB2, ZNRF1, SERPINA1, RNF34, RNF31, PAK4, PTPRJ, C4B, SLC28A1, DHX30, RHBDF2, PPA1, GGA3, ATP6V1A, C11orf52, DCK, MRPS7, CYFIP1, PPM1A, SLC2A5, UMOD, SBDS, DYNC1LI2, S100A16, CLDN3, PRPSAP2, TMEM63A, MAPK3, APRT, RPS3, SPTB, VAPA, PHETA1, PPP1R3G, RNASE1, TM7SF3, SMARCA2, FNBP4, DNPH1, STC2, KCNJ16, NUP214, TP53BP2, MLEC, KRT7, SUFU, TMEM52B, SACK1A, APMAP, RSRC2, RTN4, STK11, RABEP2, ELANE, LYZ, PEX1, STAT5B, SMIM22, SYTL2, SNX3, MPDZ, NRBP1, CHRDL2, ABHD14B, ILF2, PCYT2, ITSN1, USP15, EHD4, SEC24C, MXRA8, CPSF6, FAS, COBLL1, CAPG, ARHGEF37, LYST, CD2AP, CHORDC1, PSEN1, TRIM28, CLNK, RAB1B, SH3BP5L, FASN, PCBP1, TACC1, C9, PKP1, KRT13, LUZP1, SIGLEC9, UGP2, BAIAP2L2, KIF12, C4BPA, MVD, ECM2, SORT1, WDTC1, SERPINB1, HMCN2, SERPING1, DCAF8, SLC22A5, UBR1, TTC9, KIF3B, IST1, HDAC4, ILF3, MAP2K1, GMIP, NDE1, COL4A2, SLC26A6, PPL, MAN2A1, SYTL4, CCN5, PI4KB, PPP2R3A, HSPB8, CFL1, GAS7, TSC22D4, RAB9A, PGAM1, CHGB, NHERF1, RAB43, TAGAP, KIF3A, PHF3, AAGAB, BRAF, MFSD12, GOLGA4, UBXN1, SHB, GPRC5C, TNIP1, NT5C, CHMP1A, SEPTIN2, ARHGAP29, RMDN3, ZC3H4, TAOK2, MAST2, PPP1R1A, GAREM1, CREBBP, SGPP1, C1orf52, SNRPD2, MYO1D, ENPP3, SYNJ1, NRBF2, WBP4, SPN, MARCKSL1, PKN1, JUP, MNDA, TUBB, ADD1, DMTN, HBA1, MAP4K4, ZFP36, SRSF3, CYSTM1, CTTN, PTPN6, PHKB, PHLDA2, FN1, EXOC4, NINL, ACE2, DEK, CCAR2, CHUK, FAM117B, DOCK7, RPTOR, CTDSPL2, ARHGEF16, ABCC4, KPNA4, VSIR, CSNK1G3, OGA, MEF2D, WDR33, PTGES3, PSMD2, TC2N, TERF2IP, TBC1D4, MIA3, IDH1, CAST, CNP, PRDX1, CPPED1, SERPINA10, B4GALT1, KIF1B, USP40, RAB35, PTPN3, DUT, PTPN7, AFAP1L2, PPP1R12C, SLC12A2, SPRR3, CILK1, PCK1, CSPP1, SMARCC2, IRS2, AKT2, NDRG3, H1-5, ARHGAP1, CDK18, RANBP2, UIMC1, PPP1R3D, IQSEC1, PDAP1, SLC34A2, BUD13, C8B, RAD23B, ACSS2, EIF4EBP2, MYO1E, TOGARAM1, HOMER3, ARFGAP2, GSTA2, CSDC2, PRDX6, SON, NMI, BAIAP2, RCN1, FYB2, SPOCK2, FBP1, AKR7A3, SEC16A, EHBP1L1, SPATA2, LPAR3, WNK1, TAB2, FGD3, RAB14, HNRNPUL1, HOOK3, CDV3, INPPL1, SELPLG, SHROOM3, VAMP8, TRA2B, ATG2B, SAMHD1, VWF, EPB41L4A, GORASP2, ARHGAP18, ZDHHC5, RIPK3, ITGA4, GLCCI1, CDHR2, RAB44, FAT4, SPR, HK3, PLEKHF2, SIRT6, S100A12, EEF2, YRDC, CYBA, SPP2, SLC26A4, PAG1, IFT74, SACK1E, MUC1, EBAG9, LIG1, CLDN2, KDM2A, ANGPTL1, TOM1, PNISR, APOB, ADGRG6, TMEM176B, ASS1, SPRR2E, PGCKA1, MAPKBP1, DYNC1LI1, SNX27, RSF1, RASSF5, CORO1A, BTBD7, SASH3, EDC4, TRA2A, DIP2B, CYTIP, PPP6R1, VPS50, CDC42EP4, RAB29, PYGO2, SLC2A9, NUCLEOLIN, CGN, SNIP1, CASK, HRC, MYL3, APOA4, ITIH1, U2SURP, TMEM9, MTOR, TMBIM1, TF, PHYHIPL, HECW1, TBC1D1, BORCS5, CRACDL, RTKN, CCT3, PPP1R10, FLG2, ARHGAP9, KRT20, SVIP, OSTF1, PTPN21, ATP6V0A4, ALDH3A2, LRRFIP2, SCAF11, BASP1, ARHGAP12, SERPINC1, GAB2, DNPEP, CFI, PGM2L1, UBA6, SLC12A3, CLTRN, AHCTF1, BABAM1, EPB41L3, CRYAB, RXYLT1, HDLBP, PEAK3, CCDC6, DLGAP4, UBXN6, PRKACA, TAOK3, LRCH4, CA2, MYO6, RHOA, TMEM17, SLC35F6, RTN3, ZFYVE16, SH2D3A, FAM234B, SMIM1, LEO1, G3BP1, RAB13, RBM39, SCYL1, KSR1, PSTPIP1, IVNS1ABP, P3H1, CFHR2, TTC7B, MAPRE1, TBC1D14, TMEM132A, ACE, GOLM1, R3HDM2, AKAP12, MFSD6, HNRNPU, UEVLD, ZC3H18, ADISSP, MFAP1, WDR72, SLC3A1, TBC1D5, PRDX5, NACA, VPS37D, ARF4, NFIC, IVL, TEX2, AQP7, UNC93B1, NCF2, GIGYF2, CPNE5, ERICH4, GIT1, TRIP10, PGK1, VIM, ARID3A, C1orf116, GPHN, SLC34A1, RAB12, SORBS3, RAB5C, TNK1, ILDR1, PLS3, PPP1CB, RPS6KA3, FGD4, PTTG1, SERPINF1, PHKA2, RAC2, SLC26A11, ATP6V0A1, TKFC, GLIS3, SPRED2, DUOXA2, DENND6A, BCLAF3, DYNC1I2, SORBS2, HIRIP3, EFR3A, MYO1C, TRIM25, WDR55, DMXL1, PKM, ALS2, HSPA4, HCLS1, PAM, SLCO2B1, PLAU, NAA30, PPP1R12A, LRRK2, SFN, MOB3B, HPX, TAGLN2, UBR4, DLG1, RALBP1, HUWE1, SH3BP1, PLPBP, LIMA1, STIM1, RPS6KA2, RABEP1, PPIA, SLC2A1, COL19A1, PKP3, PRAM1, EIF3J, RBMXL1, P2RY8, CALD1, NRDC, PROC, SBSN, MPHOSPH8, DEPTOR, DPYSL2, KPNA3, GNPTG, HLA-A, RBM15, RAB2A, USP24, PLIN3, SERPINA3, CPVL, SEPTIN7, ANAPC1, CUBN, ARHGEF7, NEK9, BRD4, RDX, BBOX1, HMOX1, MAP2K4, PRPF40A, LST1, ARMC9, KAT8, SLC23A1, PRR12, EEIG1, HBA2, CTDSPL, MICAL1, MEF2C, U2AF2, SLC13A2, C3, SLC22A8, KRT18, ALDOC, TCOF1, NUP98, EFHD2, MYO18A, CLCN7, NEMF, GAA, MOB3A, ALDH1A1, ATG4B, ENPP7, PATJ, TLN1, F13B, FUS, EPS8L3, FLNA, AAAS, CRNN, KIAA0930, SLC22A2, SDCBP, EDF1, USP4, CNOT12, SEMA4D, PACS2, C8A, DAB2, HARS1, EP300, WIPF2, PTEN, RAP1GAP2, TCEAL4, GATAD2A, CFH, NEDD4L, LYSMD2, PRDX3, CLIP1, FKBP3, MTDH, RAB3D, HSP90AA1, COL6A1, GCLM, ATXN2L, USP14, EZR, PPP6R3, SNAPIN, PIEZO1, SPRR2A, TJP3, GRK2, PEBP1, MON1B, SRC, HYOU1, OSBPL3, ACTN1, NCCRP1, FBXL2, MMRN2, PRPSAP1, AFDN, PPP1R7, CC2D1A, SIN3A, TBC1D17, PPP1R3E, SEPTIN1, PFKFB3, PRKAB1, BCL2L13, LCE3D, HCK, CAND1, CLU, TLE4, AHSG, MECP2, CCDC8, SNX18, RBP4, FKBP1A, ARPC1B, DENND4C, BCAM, EGF, MYH9, IQGAP1, GTPBP1, ANAPC4, KRT2, YWHAE, RAF1, CAPN1, SVIL, RHPN2, AKT1S1, SCRN2, PGM3, RALGAPB, SUB1, RAVER1, MYO7A, UBE2O, EVL, ARHGEF11, CPNE8, S100A13, ARFGEF2, MARCKS, WASF2, USP47, MPO, ADD3, MTMR6, C8G, GSN, FMNL1, HLA-C, SLC5A9, ANXA2, ALB, KRT1, VGF, EIF2A, STK3, NME1-NME2, ALPL, PRKCZ, ANKRD13D, DAG1, C19orf38, PRAG1, RBBP6, PTPN14, GRB14, SPRR1A, TOMM22, CNN2, SLC19A3, RRM2, CLASRP, C1RL, C1S, C11orf68, IMPDH1, PRKCA, ISCU, ATP8A1, TGOLN2, LRRFIP1, PRRC2A, ZFYVE19, GPALPP1, BRD3, ABCF1, CHMP3, HNRNPA2B1, PLEKHA3, BORCS6, PTPN23, TNC, NHSL3, PDS5A, CFL2, LAD1, TAX1BP1, PCSK9, ATP7A, C1orf56, OSBPL8, FSTL1, PAICS, ILKAP, STC1, EIF4G1, RUNDC1, DENND1C, KIAA1549, CDK14, SMTNL2, TCEAL3, TOMM70, ROCK1, LIMCH1, NPEPPS, LRATD2, CHMP2B, PTPN11, CSF2RB, RAB23, PPHLN1, PLPP1, TWF2, PKN2, THEMIS2, LIMD1, PARD3B, SEC62, SRGAP1, RELCH, PRRC2C, EIF2S2, SLC49A4, ENSA, SLC16A3, SEC61B, ARHGDIA, PLG, POMGNT1, ATXN2, CA1, DCUN1D1, STRIP1, KCTD12, H1-2, CCM2, WWTR1, SQSTM1, BCL9, CLINT1, HIP1, GC, STK39, SUPT5H, SOWAHB, PBX2, PAK6, NGFR, SLC15A4, YAP1, EIF3C, PLEKHA7, WDR1, GNA11, EIF5, TOR1AIP1, GSK3B, SCARB1, MYO15B, PTGDR2, IWS1, DOCK5, EIF4G2, VTN, TBC1D2, TMEM238, PHLDB1, TP53I11, LRCH1, ARHGEF6, SNX12, RASGRP2, EHD2, SLC44A2, LMAN2, REPS1, BCL2L12, PLD1, NRBP2, ANTXR1, SEPTIN6, MAPK13, TOP2A, DNAJC1, NUP160, PRRC2B, EMB, SCAF1, ABLIM1, CCDC86, SH3BP4, SLCO4C1, PPP1R13L, SLC7A8, PABPN1, MAVS, RPGRIP1L, IL16, SOS1, HACD3, ARL13B, RAB8B, GYS1, NBEAL2, BICD2, CRKL, CCDC92, CHMP5, SRSF9, PSMD11, INVS, SRSF11, FKBP15, SSB, SIGLEC7, HRG, SND1, SLC5A1, GIPC1, RPS20, VASP, PYCARD, MTMR12, EVPL, FLOT1, PLCD1, PLXDC2, NCKAP5L, TAF12, MAP7D1, C6orf132, DDB2, UBE2Z, PFKL, UBAP2L, MYO9B, ELAVL1, EEF1A1, AMPH, DAZAP1, IGFBP5, UBA5, RCSD1, VPS25, RPP30, VWA1, WDR20, IRF2BP1, SACK1F, PRCC, PRH1, SLC17A3, ZZEF1, PAK1, ADAMTSL3, SHTN1, PNN, REPS2, EVA1B, CAMK1, EEA1, GBF1, NANOS2, TSC2, RIPOR1, FAM53C, MAST3, NCOA7, MTM1, STAMBP, MAPK1IP1L, TMEM192, TPI1, INPP5E, LMO7, CNDP2, LSR, TTYH3, DDAH2, NME1, EFNB1, SLC43A2, TRPV5, INTS3, MAP3K3, NCOA2, CHGA, ASAH1, IRAG2, STBD1, CDK16, DYNC1H1, PGM2, PCBP2, CD44, NF1, PKP2, ENO1, SH3RF1, NAP1L4, MOV10, NECAP2, EPB41, FLOT2, SMAP2, JPT2, GAPVD1, GPC1, WARS1, LARP1, ZNF185, NPHS2, ERBB2, NIBAN2, ELMO1, MYO1F, PPA2, SRSF10, GPRC5B, KHDRBS1, CZIB, MDH1, FGB, PLEKHF1, ARHGAP25, AP1S2, ITGB4, PPFIBP2, MARK3, FAM177A1, C5, NAMPT, LTBP1, H1-3, PTPN12, WIPF1, EPN3, FBN1, FGA, PARD6B, PLCG2, PATL1, SPHK2, CEBPE, JPT1, TPD52L2, TLE3, SRRT, CHMP2A, TIMP1, CRB2, RPS8, PLCL2, TTN, TNFRSF21, OSBPL9, ISLR, KIAA1143, SSH2, CHMP7, SERINC1, SCFD1, IRF3, IFT57, PPM1M, RAB7A, ARK2N, C16orf54, DNM1L, STK11IP, PIP4P2, CRYBG2, CTPS1, KRT14, LSM14A, BZW1, TFG, CSNK1G1, PRXL2B, STARD10, MEMO1, DIP2C, MAP7, GNB1, SP2, STXBP4, ARHGAP15, MIIP, TJAP1, PIK3CG, SPAG9, MAP2K2, EML4, FETUB, WDR77, SNX2, ESPN, NUFIP2, FAM114A2, NPNT, SRI, ARHGAP27
Column: mmc5.xlsx-Class_1-Unnamed_32
Caption: Supplementary Data 4

Genes (404): PRG4, CAMK2D, RAB44, ATXN2L, PKD2, NEK1, NCOR1, IFI16, S100A9, SMIM24, ARHGEF6, SMO, SLTM, PCK1, CILK1, EHD1, SPAST, MAP2K6, CSPP1, ACY1, PARD3B, CLASRP, AFDN, MINK1, DBN1, VEPH1, PTPN7, PHACTR4, BORCS5, MARCKS, SORBS2, ARHGAP39, TRA2A, UBR4, PSKH1, SLCO2B1, VASP, SRSF7, SLC36A2, ADD1, SLC22A5, SLC16A3, PELI2, C16orf54, DIP2B, ACIN1, PTK2B, SNX17, DYRK2, SLC26A11, HNRNPA3, C6orf132, IGFBP7, CYBRD1, PDLIM1, VAMP3, CFL1, PLEKHF1, APPL1, RSRC2, SHC1, TLN1, CLIC1, CHRDL2, SORT1, KNG1, TMC8, NEDD4L, RBMXL1, AP1M1, CAPN7, PTPRC, FMNL1, STRIP1, IFT43, PTPN13, RAB34, PRAM1, TCOF1, PRKAR2B, ZFP36, CTTNBP2NL, FGG, PLLP, SPARCL1, CPN2, SNAPIN, INPP5D, ARHGAP1, LGALS3BP, ARHGAP29, PALS1, PTPN6, SLC1A1, PIGR, NADK, STK10, BACC1, DCDC2, ATP6V0A4, PLCL1, PSMA3, CPSF6, PTPRO, PPP1R11, TMEM139, KIAA0930, SNX18, DUOXA2, SLC2A9, BCLAF3, SCAF11, BIN1, GAPDH, FLNA, MTDH, ARHGEF1, SLC2A3, VPS37D, TTYH3, BUD13, PRKCQ, AMPD2, NHSL3, LIME1, NUFIP2, LMO7, AQP2, SLC9A1, PPM1H, S100A8, KRT6A, APOL1, PAK1, PNN, SRSF2, SYTL3, SRRM2, SPHK2, CLDN2, APP, LYN, RAB7A, DOK3, H1-3, CTDSPL, SLC12A3, TKT, NCF2, CDHR5, SEMA4D, NMNAT1, EPRS1, KRT18, MIOX, CALR, CORO7, MON1B, H1-2, PATJ, GIPC1, ZFR, ALPL, ADCY3, MYO1F, C5AR1, TOMM22, LPAR3, LRBA, CTTN, MAPT, CRIP2, H1-5, CCNY, FNBP1, BOD1L1, SOWAHB, BRD4, USP6NL, SLC12A7, NCOA7, MYO1G, INPP5E, TMEM132A, TPMT, NUCKS1, SHANK2, CHMP2A, CCNL1, TRA2B, MFSD6, ATP8B1, CRCT1, FLOT1, CIC, CHMP1A, WDR20, NKAP, GALNT11, HS1BP3, ZC3H18, PCSK9, EPS8L2, NHERF1, NRDC, DEFA3, PLEKHO2, SNRPD2, HDGFL2, FAM53C, MARCKSL1, CC2D1A, GRB14, SNX2, HMGB1, EIF3J, TOP2B, FARP1, PRKCD, HYCC2, PLCL2, PRKAR1A, KRT7, CPNE8, CFL2, NAP1L4, CYSRT1, GPRC5C, DIP2C, TSC22D4, NPM1, ADAM10, UCHL3, CAP1, FUS, THRAP3, SPRR2B, CPNE5, SACK1H, CHMP5, SLC26A6, SPTBN1, MYO6, LTB4R, EPS8L1, FYB2, KHSRP, PI4K2A, PAK2, MARK2, RBM39, EPS8, SRRM1, CCM2, NCF1, CARHSP1, RERE, PPP1R18, DDB2, FRK, MSH6, KPRP, KRIT1, IST1, WDR33, SFPQ, PARP4, GPRC5B, PML, PGM1, PPP1R12A, APOA1, RTN3, HNRNPA1, LRP2, XRN2, RASAL3, NDRG1, PDCD6IP, LBR, DNPH1, KIF13B, TSG101, SH3KBP1, PROSER2, LARP7, VAMP8, GPRC5A, SLC12A1, PDE8A, SELENOP, DKC1, LSP1, ANXA2, PDS5B, TBC1D10A, NRBP2, SLC4A4, ARFGEF2, LRRFIP2, HNRNPH1, KLC4, MAN2A1, RCSD1, TMEM52B, MED1, H1-4, SLC2A13, SLC34A1, AHNAK, PRKAR2A, BBOX1, RHCG, PEBP1, PTPN14, ALDOB, COPB2, PA2G4, GSN, HDGF, IGFBP4, CLTRN, CHMP2B, FBXW9, APBB1IP, FYB1, PPIG, SORBS3, BMP6, FLG, TJP1, ADD3, SLC9A3, PKD1, MUC1, ARHGEF16, ILF3, ARHGAP12, SRSF3, TNIK, VPS9D1, IMPDH1, CD2AP, PGM5, CAMKK2, PAK4, BIN2, WAS, PLD1, SPP1, ZC3H13, MVB12A, EIF4B, DSP, SRF, PPP1R13L, SYAP1, HERC6, RILPL2, SPAG9, CYBA, PPP1R1A, TAOK3, UBXN6, PKN2, OSBP, ZDHHC1, ARL13B, FSTL4, BAIAP2, ZFYVE19, WIPF2, SRSF10, TBC1D10B, BCLAF1, CYS1, SERPINA1, ITCH, MFAP1, ARHGAP25, HBB, ABCB1, PACSIN3, CAST, RIPOR2, UNC93B1, ARFIP1, EPPK1, ULK3, VPS37B, MICALL1, GMIP, EIF5B, BAIAP2L1, WIPF1, HCLS1, RTN4, HSP90AA1, VTN, AMPD3, CRB3, PGM2L1, KIF12, COBLL1
Column: mmc8.xlsx-CKD_vs_Control-Unnamed_2
Caption: Supplementary Data 7

Genes (128): KIFAP3, YES1, SLC15A2, LASP1, BBOX1, GPRC5B, UCHL3, LMO7, SYTL3, ZNF185, RRAGC, RAVER1, CFL1, GIPC1, ABLIM1, ACLY, TNFRSF21, FGD3, ARHGEF16, ARHGAP12, TMC5, PAK1, CLINT1, FARP1, SLC47A1, TMEM192, SLC12A7, PRKD2, PHACTR4, INPP5E, ANKIB1, KCNJ16, STRIP1, CTTNBP2NL, OSBP, ACSS2, SACK1B, SERPINA10, IPCEF1, RAB5C, SRRM1, STXBP4, FASN, PTPRJ, RAPGEF6, BACC1, SLC4A4, SPAG9, SORBS2, WDR1, USP24, SHB, SDCBP, MARVELD3, HSPB1, NRBP1, TNC, SND1, PKN2, AFDN, CSRP1, HSP90AB1, ATP1A1, CYSRT1, SNTB2, PLEKHA6, KIAA1671, KRT5, UEVLD, PALS1, SLK, GNB2, PDZK1IP1, UFD1, EFHD2, CRACDL, IGFBP4, PTPN13, CAST, CLTRN, SYT7, SASH1, PRKAB1, MAST4, NRDC, WDR20, NAP1L4, SOWAHC, C6orf132, DENND4C, GRB14, CARMIL1, TAOK3, NDRG2, SH3KBP1, SQSTM1, HS1BP3, GIPC2, CASK, CCNY, MOB3A, UBXN6, CAMK2D, PPP1R12A, PPM1H, CARHSP1, MAVS, HCFC1, RHPN2, AHNAK, SOWAHB, TBC1D10A, PDLIM1, FKBP15, KIF12, SELENOF, LMNA, MYO1C, STMN1, SLC12A1, PLCL1, ARFGEF2, SNTB1, ENO1, BAIAP2L1, RPS6KA1, SGTA, FBN1
Column: mmc8.xlsx-Low_Grade_vs_Control-Unnamed_2
Caption: Supplementary Data 7

Genes (111): MSN, CYBRD1, FUS, LSR, SYTL2, DOCK5, PEBP1, CTTN, PGRMC2, PAK2, PRP4K, PSMD1, CYSRT1, SPP1, AHNAK, LASP1, RPS8, DBNL, C1orf116, SRF, PGRMC1, SLC2A5, SLC12A7, SH3KBP1, FNBP1L, HCLS1, LRP2, ITSN1, FASN, CLIC6, ARF4, LRBA, NUCLEOLIN, RSF1, CFL1, CFL2, SPRR2A, GRB14, C6orf132, PDCD6IP, KRIT1, MAX, CLINT1, SLC4A1, KRT1, CAP1, IRF2BPL, PLEKHA6, LMO7, RAVER1, ZRANB2, ARHGAP29, ATP6V0A4, SQSTM1, PALS1, CARMIL1, DYNC1LI2, PDAP1, BRAF, BCLAF1, MAST4, PDZK1IP1, EEIG1, CHGB, KIAA1671, MAP4, LIMA1, SEPTIN9, PAK1, TRIM47, FOXA1, BBOX1, ENSA, SVIP, PRKAB1, UGP2, FYB1, APOA4, KIF12, RAB11B, EIF4B, MTMR10, BCKDHA, RPS3, SLC9A3, SLC12A3, PLCL1, EIF3J, UBXN6, PSKH1, EEF2, SHANK2, ARHGEF16, DMTN, RDX, USP6NL, DNPEP, SLC12A1, MYO1C, AQP2, LMNA, RALBP1, RBMXL1, ANXA2, UFD1, PTPN13, TCEAL4, IGFBP5, EPS8, EZR, TSC22D4
Column: mmc8.xlsx-High_Grade_vs_Control-Unnamed_2
Caption: Supplementary Data 7

Genes (339): TMEM139, PPP1R11, CCNL1, SORT1, PTPN6, HSPB1, GMIP, STK11IP, ILF3, MARK2, EIF4B, TOGARAM1, IQSEC1, CSPP1, EPB41L1, WDR1, SLC26A11, SLC43A2, LIME1, SLC36A2, EPS8L1, EZR, TMC8, RPS6KA1, RSRC2, TSG101, PSMA3, XRN2, MAP2K2, S100A16, SPAST, PDS5B, PAK2, UFD1, SQSTM1, AMPD2, RHCG, NAP1L4, CILK1, DHX30, CPNE5, KTN1, FRK, MVB12B, PKD1, RRAGC, INPP5D, ADD1, PGM5, ASRGL1, RTN3, ATP6V1G3, NDRG2, ALPL, FYB1, PTPRC, RBM39, ZC3H13, RERE, PDE8A, BUD13, CRACDL, SLCO2B1, CALR, MAN2A1, TRAPPC9, PRKAR2A, CLASRP, PIGR, U2AF2, MAP2K6, LBR, SH2D3A, CDHR5, SLC12A7, PRKCQ, BCLAF3, CORO7, PACSIN3, BAIAP2L1, NKAP, GIPC1, EEF2, SH3BP1, IMPDH1, PPIG, MSH6, STXBP5, PARD3B, SRSF10, STIM1, SRSF2, WIPF1, LGALS3BP, APBB1IP, VPS37B, TPMT, ABCB1, APOB, DIP2C, TMEM52B, EPS8L2, NADK, SOWAHC, SPTBN1, FGD3, PTPN13, DOK3, ALDOB, ARHGAP25, GPHN, RIPOR2, DMTN, MTDH, DYNC1LI1, PAK4, TKT, BORCS5, ZDHHC1, CCDC6, FGA, GPRC5A, CHGB, EIF2A, PLD1, PNN, TRA2A, PTK2B, LCP1, UEVLD, NHSL3, ZC3H18, PTPN7, DDB2, ACLY, LASP1, TCOF1, H1-4, ZFR, SPAG9, PPP1R1A, RAB11FIP1, OGFR, ANXA2, TOP2B, RTKN, ARHGEF16, VASP, ARHGEF6, PKD2, DOCK2, CYBA, ARHGEF1, BAIAP2, TP53BP2, SLC16A3, RAB7A, EPB41L3, DEFA3, BIN2, MYO1G, MAVS, LSR, S100A8, PTPN14, ACIN1, HS1BP3, SLC34A3, CPNE8, AHNAK, SNAPIN, FLOT1, GPRC5B, MYO1F, ASMTL, MIOX, VTN, CHMP1A, IST1, RAB43, CRB3, H1-2, PHACTR4, SCAF11, SLC4A4, NUFIP2, IFI16, IL6ST, PAK1, SELENOP, NCF1, S100A9, CFL1, UBXN6, TMEM192, FLG, LYN, PI4K2A, H1-3, ARL13B, FNBP1, DNPH1, FMNL1, FSTL4, NCOR1, NDRG1, FGG, SRRM1, SH3KBP1, SLC2A3, DOCK8, GPRC5C, MED1, PLEKHN1, SLC2A9, PARP4, SMO, CAMKK2, GAPDH, SND1, PLCL2, C5AR1, DTX4, SORBS2, SLC34A1, KIF12, SERPINA10, BCLAF1, ASPDH, AP1M1, CLIC1, ULK3, CHRDL2, SHC1, PDE8B, CC2D1A, SRSF3, HDGFL2, AMPD3, HSP90AA1, PRAM1, OSBP, RAB44, HSP90AB1, SHB, TFPI2, CHMP5, KRT18, SNX18, NMNAT1, ATXN2L, FLNA, SSH3, VPS37D, PRP4K, SCYL1, TNIK, BAD, ABLIM1, AKAP13, DIP2B, EIF5B, RXYLT1, C2CD5, ZC3HAV1, MICALL1, CD2AP, GSK3B, TFG, SLK, C16orf54, DYRK1B, SHANK2, LSP1, EPRS1, ACY1, SYT7, LARP7, ADAM10, YWHAE, PARD6B, NPM1, DSP, PDCD6IP, LTB4R, BACC1, GRB7, DYRK2, SLC9A1, BIN1, CAP1, KIF13B, MAN1A1, EPS8, NUCKS1, TLN1, RASAL3, THRAP3, NCF2, ADD3, SLC12A3, SMIM24, ATP6V0A4, TRAF4, PELI2, CARMIL1, TRIM28, WAS, SH3BP4, SPARCL1, RCSD1, H1-5, VAMP3, KPRP, DKC1, HNRNPA1, MUC1, PLEKHO2, NCK1, PCSK9, IPCEF1, SRRT, FAM53C, IGFBP5, SDCBP, STK10, PRKAR2B, CPSF6, PRG4, MSN, HERC6, CYS1, RAB5C, CNDP2, SRF, SRRM2, APPL1, CYYR1, KRT7
Column: mmc8.xlsx-Low_Grade_vs_CKD-Unnamed_2
Caption: Supplementary Data 7

Genes (317): KRT18, NCOR1, LTB4R, SEPTIN9, ATXN2L, ARFIP1, KIF13B, AMPD2, PPIG, RSRC2, DYRK2, SPAST, LRRFIP1, THRAP3, BAIAP2, DYNC1LI1, SLC2A13, CCNL1, DKC1, PPP1CA, NHSL3, TNIK, EPS8, BORCS5, UBXN6, NEK1, KRT7, MAPK1, ZDHHC1, FBXW9, TTYH3, SRSF3, EIF4B, WDR44, LYN, PRAM1, NDRG2, CHMP5, PPP1R1A, BCLAF3, DSP, MAPT, MUC1, PPP1R13L, SYK, PSMA3, SMIM1, CD2AP, SPARCL1, MIOX, EPRS1, INPP5D, VTN, ATP8B1, BUD13, HSPB1, DSG1, GAPDH, IRF2BPL, KRT6A, EIF3J, CARMIL1, C16orf54, LRP2, BOD1L1, CPSF6, SPAG9, MARK2, DYNC1LI2, TOGARAM1, PLLP, EEF2, PLG, PTPN7, GMIP, PCBP1, PKP1, MPO, SLC2A3, CCDC6, VCAN, CYBA, MYO1F, SCEL, SHB, IGFBP2, TSC22D4, RIPOR2, SRRM2, CLIC1, SBDS, BIN2, PLEKHA6, ARHGAP25, MOB3B, LSP1, RASAL3, RTN3, GPRC5B, MAP4K4, HS1BP3, WDR33, CALR, LPAR3, FOXA1, UGP2, LARP7, SLC12A3, SQSTM1, EZR, PATJ, NCF1, EIF5B, SHANK2, PKD2, DEFA3, RPS6KA3, LIME1, VGF, SEC22B, SFPQ, ZC3H18, NAPRT, SLC34A1, STK10, DUOXA2, SPRR2A, WIPF1, ZFP36, PRKAR2B, PDS5B, KRT2, LMNA, TOM1L1, H1-3, EPS8L1, PAK1, SLCO2B1, NEDD4L, TKT, CC2D1A, SPRR2B, MICALL1, XRN2, NUFIP2, FLNA, PHACTR4, PAK2, SLC36A2, TPI1, FLG, BAIAP2L1, PTK2B, SPTBN1, DIP2C, ARL13B, APP, PSMD1, RERE, TAOK3, ATP8A1, SRRM1, ANXA2, BACC1, LSR, SRSF7, ABI1, SLC9A1, ITSN1, FYB1, LCP1, PRKCI, S100A16, MTDH, TMC8, IFI16, NUCB1, MYO1G, C6orf132, TPMT, HMOX1, BIN1, PTPN6, SPRR1A, PTPRO, SNAPIN, PRKAR2A, IGFBP7, RILPL2, CLIC6, COPB2, RAB7A, UBE2J1, NDRG1, CRCT1, ABL1, SORBS2, TRA2A, FYB2, ARHGAP1, AMPD3, KPRP, NCF2, AP1M1, SH2D3A, FLOT1, C1orf116, ATP11B, KIF12, SEMA4D, ABCB1, GPRC5C, ARHGAP39, CD44, PKD1, PPA2, RTKN, EPS8L2, TFPI2, SRSF2, TNS1, ARHGEF6, U2AF2, WDR1, SPP2, RAB44, SMIM24, AHNAK, BRAF, NADK, KHSRP, RPS8, PCSK9, CSPP1, PARD3B, SMO, RPS3, SLC2A9, IST1, DEPTOR, UFD1, SPRR2E, CPNE5, TP53BP2, SYAP1, CDHR5, TLN1, S100A9, HMGCS1, TRAPPC9, LBR, S100A8, DDB2, KRT1, CHGB, TJP2, LGALS3BP, TCOF1, CILK1, DIP2B, PDAP1, SLC16A3, SNRPD2, SOWAHB, ACIN1, RDX, PRKAR1A, ARHGDIA, RNH1, APPL1, FMNL1, ILF3, TJP1, SLC26A11, TGOLN2, MSN, DOK3, SRF, PACSIN3, PARP4, RCSD1, VAMP3, SORBS3, SLC28A1, TOMM22, CHMP1A, SDCBP, SLTM, PRP4K, SNX18, GSN, H1-5, DBNL, NAP1L4, TMEM139, MINK1, IGFBP5, DMTN, SRSF10, CTTNBP2NL, MOV10, NMNAT1, PKP3, SELENOP, ST13, PPP1R11, MED1, CLASRP, RBM39, DCPS, SVIP, C5AR1, SCAF11, NKAP, TMEM52B, SLC4A4, PRDX6
Column: mmc8.xlsx-High_Grade_vs_CKD-Unnamed_2
Caption: Supplementary Data 7

Paper: PMC10165457 (part 4 of 4)
